Gene lists read by software from the paper's tables and supplementary files (Rummagene). Names were converted to human gene symbols, whatever the organism studied; row order is not kept.

Genes (5): MMP14, MMP2, MMP3, MMP7, MMP9
Column: pone.0144322.s002.docx-0-Unnamed_0
Caption: RNA was analyzed using the 2-ΔΔCt method. Primers for mRNA expression were demonstrated in **S1 Table**  Primers for RT- PCR.(DOCX)  Click here for additional data file

Paper: PMC4674118
